Paper: PMC3851248
Gene lists read by software from the paper's tables and supplementary files (Rummagene). Names were converted to human gene symbols, whatever the organism studied; row order is not kept.

Column: 1477-5956-11-43-S3.xlsx-172_common_e_vs_m_sup_tab_3-Unnamed_1
Caption: explants. In the supernatants of OA cartilage explant cultures we identified a total of **3**  Additional file 3: Table S3Proteins common for the combined OA explant seretome and the combined high Mankin scored monolayer secretomes  Click here for file
Genes (159): ENO1, COL11A1, KRT17, PSAP, CST6, ACTG1, KRT10, HAPLN1, GPI, KRT34, ISLR, CLU, FN1, ANXA5, SERPINE1, YWHAQ, IGFBP6, MMP3, BGN, CTSD, ITIH2, COL6A2, SPARC, COL12A1, OGN, LUM, COL5A1, S100A10, TXN, TGFBI, KRT86, FMOD, UBC, CFH, AGT, SERPINC1, SPON1, MGP, KRT72, MYL6B, GSN, TNC, KRT14, MIA, CFB, C3, KPRP, HTRA1, KRT85, HSPE1, IGL, KRT31, KRT6C, CTSZ, QSOX1, ALB, RNASE4, AEBP1, IGFBP4, KRT73, SERPINA3, CD109, GPX3, CLSTN1, PCOLCE, ALDOA, COL6A1, ITIH4, IGFBP7, MFGE8, SDF4, LDHA, H4C15, CHI3L1, MMP1, TNFAIP6, FSTL1, PGK1, POSTN, PRELP, HRNR, CST3, FBLN1, CCN2, OMD, KRT6A, TPI1, CCDC80, CSPG4, RBP4, PTGDS, KRT16, S100A11, PPIB, B2M, KRT5, SERPINF1, PKM, TIMP1, DCD, ECM1, S100A4, TIMP2, LTBP2, DSP, SPOCK1, SCRG1, OAF, YWHAZ, SERPINE2, KRT2, CLEC3B, DCN, PPIA, KRT1, GSTP1, CHI3L2, KRT9, HBA2, CYTL1, CCN1, JUP, COL1A1, PRG4, SERPING1, ANXA1, SMOC1, A2M, COL6A3, COL3A1, SERPINA1, NPC2, VIM, MMP2, ACTBL2, VCAN, PRDX1, HPX, KRT6B, ANXA2, LTBP1, COMP, EEF1A1, EFEMP1, ABI3BP, LMNA, LGALS3, GAPDH, IGFBP5, HSPG2, LGALS1, NUCB1, C1R, CTSB, COL15A1, C1S, THBS1, DPT, STPG4

Column: 1477-5956-11-43-S7.xlsx-LML_upregulated_sup_tab_7-Unnamed_1
Caption: e.g. TIMP1, TIMP2, SPARC, Col6A1 and Col12A1. Further, Insulin Growth Factor binding protein 6, **7**  Additional file 7: Table S7Up-regulated proteins in the LM femur lateral secretome. LM I=Low Mankin scored individual experiment one. LM II=Low Mankin scored individual experiment two. HM.1-5=High Mankin scored individual 1-5. NR=No Ratio  Click here for file
Genes (160): EIF5A, AKR1B1, MAP4, PFN1, YWHAG, TLN1, LGALS3, FABP5, EEF2, FHL1, ANXA2, TPD52L2, GLOD4, SUMO2, UBE2L3, CRYZ, ACTBL2, UBE2N, PGD, MYL6, AHNAK, S100A11, CNN3, SERPINB1, ARHGDIA, EPB41L2, HNRNPD, CSTB, CLIC4, FLNA, YWHAE, ERP29, DDAH2, CNBP, ACTA1, GNPDA2, LGALS1, PPA1, DSTN, PCNA, AKR1A1, CFL1, SELENBP1, EEF1A1, UBA1, GSTO1, RPS27A, NEGR1, CSPG4, DPYSL2, CSRP1, VAT1, ARPC2, FTL, STMN1, LDHB, CD109, TXNRD1, YWHAH, HMGN1, ZYX, PGK1, PTGR1, DDAH1, GLRX, TAGLN, PPIA, TPM4, AK1, ANXA5, FLNB, MDH2, VCL, ALDOA, YWHAB, RNH1, ANXA1, S100A6, SH3BGRL, RACK1, NME1, MANF, EFHD2, IDH1, TUBB, LDHA, MAP1LC3B2, HSPB1, CBR1, GSR, HSPA8, TKT, MVP, ENO1, GGCT, MYDGF, SERPINH1, RSU1, ACTN4, YWHAQ, CALU, PNP, TXNDC5, AKAP12, SOD1, ACTN1, THY1, UGDH, PDLIM5, AKR1C1, COTL1, ACTR2, FAH, TPI1, GDI2, ACTG1, CDV3, CAPG, CFL2, IQGAP1, BASP1, FLNC, PKM, GSTP1, CAPZA1, SERPINB6, MDH1, CA2, CALD1, AHCY, TBCA, FABP3, VIM, GPI, PLIN3, TALDO1, PRDX1, CPPED1, GAPDH, ACTR3, CLIC1, HEBP2, YWHAZ, POTEJ, PPIB, FHL2, SCRN1, MRC2, PGAM1, HSPA4, RAB1A, UCHL1, TAGLN2, PRDX5, NPEPPS, TPM3, LXN, NME1-NME2, TXNDC17, PEA15

Column: 1477-5956-11-43-S6.xlsx-All_Sign_reg_HM_Sup_tab_6-Unnamed_1
Caption: same knee of five OA patients showed significant differences in the protein amounts of **6**  Additional file 6: Table S6All medially/latterally regulated proteins in the HM secretomes. Silac protein ratio>1= Femur medial abundance. Silac protein ratio<1= Femur lateral abundance. HM=High Mankin scored individual. NR= No Ratio  Click here for file
Genes (65): POSTN, QSOX1, CHI3L1, SYCP1, NIPBL, SSB, PKP1, FMOD, TXNL1, DYNC1H1, SRP14, RBP4, STC2, KPRP, STAB1, HAPLN1, CENPE, DCN, DSG1, NVL, SEMG2, CDSN, ENO3, OVCH1, INS, IGFBP7, SERPINF1, MIF, ELN, SPARC, DCAF11, CLU, C1R, DSP, AKR1C1, PSMD1, ANXA1, DPYSL3, IGFBP6, KLRK1, JUP, ARG1, CTSL, S100A9, SERPINE1, CSTA, PRSS23, CDH13, RNASE4, DMD, ABI3BP, IGFBP4, CHI3L2, TF, S100A4, COL8A1, NCOR2, FSTL1, B2M, KPLCE, MSMP, PSAT1, FSCN1, GANC, FBLN1

Column: 1477-5956-11-43-S8.xlsx-Unique_LM_secretome_sup_tab_8-Unnamed_1
Caption: were found in both LM labeled experiments (EPB41L2, AKAP12, FABP3, SCRN-1, CDV3) (Additional file **8**)  Additional file 8: Table S8Proteins uniquely found in the LM secretome  Click here for file
Genes (25): FABP3, CDV3, PPP2CA, EPB41L2, AIMP1, EDF1, MAT2B, CAB39, COPZ1, AP2B1, MAP1B, SEC13, STX7, KCTD12, CORO1C, MAT2A, MYH1, DYNLRB1, TRAPPC3, PCBD1, SCRN1, AKAP12, C11orf68, CLTA, ARPC1B

Column: 1477-5956-11-43.pdf-2-Gene_names
Genes (5): DPYSL3, DMD, ENO3, STAB1, TF

Column: 1477-5956-11-43.pdf-5-Gene_names
Genes (24): CDV3, EPB41L2, MDH1, UBE2N, YWHAB, PFN1, LXN, RSU1, AKAP12, LDHB, ARHGDIA, SCRN1, AKR1B1, FHL1, STMN1, TPI1, YWHAE, CA2, ALDOA, GSTO1, FTL, EIF5A, FABP3, TXNDC5
